Paper: PMC4417111
Source: Rummagene, which extracts columns of genes from supplementary tables. Genes are given as human symbols even where the study used another organism, and not in the table's order.

Column: supp_gr.184473.114_Supp_Table.docx-0-Unnamed_0
Caption: Supplemental Material
Genes (24): ATP6V0A1 DNAL1 EFNA5 GABRA2 GNA13 GTF2H1 HMBOX1 KCTD6 KIF5A OSBPL1A PACRG PCYT1A PDGFA PIAS1 PIP4K2C PPM1A RNF145 SDHB SLC4A4 SLC8A1 TAOK1 TENM2 VPS50 YME1L1
